Paper: PMC11991919 (part 3 of 3)
Source: Rummagene, which extracts columns of genes from supplementary tables. Genes are given as human symbols even where the study used another organism, and not in the table's order.

Column: 41556_2025_1642_MOESM15_ESM.xls-fig2c-GeneName
Genes (94): FN1 LRPAP1 LGALS2 ALG13 TEX101 RASSF4 RAB5A SOX4 LRRFIP1 YWHAE CDH3 WDFY1 CD47 FGFR2 ARG2 MCM6 PDIA3 CPM OAT SYCP1 SMYD2 GPIHBP1 SDC2 ACTB PSAT1 ADAP2 WDR45 ANXA1 MTFR2 RPIA RAB43 LRRC71 CHD7 ITGB6 ATP2B1 CNN3 ITGAV MSH2 TCF7L1 ZMYM1 ABCA1 PKP2 HNF1B NPW CDX2 IARS1 KRT8 SLC2A5 TIMP1 PDGFRA DSP PHF6 ECI2 FABP5 KRT19 SLC25A5 TNFRSF12A EPHA7 CYSTM1 MINDY1 SOD3 GALK1 IL17RD MYO1D STXBP4 DNM3 GATA4 CTSA CLDN4 DNMT3A RASSF8 KRT18 RAB18 RHOC CCPG1 PPIB LIFR PLAT CALD1 SLC17A6 WWC3 RNASET2 CD82 RBM26 PRPS1 RSPO3 FRMD4B PDGFA SUB1 PDE4D NANOG PLAC1 YBX3 HSPB8

Column: 41556_2025_1642_MOESM15_ESM.xls-fig2fgh_Ext5abc-monocle3_cluster; 41556_2025_1642_MOESM15_ESM.xls-Extfig5d-monocle3_cluster
Genes (6): C3 C4A C7 C2 C5 C6

Column: 41556_2025_1642_MOESM15_ESM.xls-fig7i-gene
Genes (15): RBPJ GATA4 E2F8 TFAP2A NANOG PIN1 ZNF385A ZFHX2 HNF1B JUND GATA3 CDX2 SOX17 TEAD3 GATA2

Column: 41556_2025_1642_MOESM15_ESM.xls-Exfig3e-GeneName
Genes (8): GATA4 CDX2 SOX4 GATA3 CCPG1 WDR45 PDGFRA DNMT3A

Column: 41556_2025_1642_MOESM15_ESM.xls-Extfig4d-gene
Genes (14): RXRA OVOL1 PRDM14 HMGN3 GATA2 PPARG NR2F2 ELF3 CDX2 NANOG TET1 TFAP2A KLF4 NR5A2
